Source: Rummagene, which extracts columns of genes from supplementary tables. Genes are given as human symbols even where the study used another organism, and not in the table's order.

Genes (17): ARID1A, CSMD3, CTNNA2, EGFR, EP300, EPHA3, ESR1, FAM135B, GRM3, LRP1B, MDM4, PBX1, POU2AF1, RGS7, SMARCA4, VAV1, YWHAE
Column: CAS-115-247.nxml-TABLE_1-Gene_symbol

Genes (9): ANKRD6, APTX, BMP1, KCND2, LRP1B, NRG2, OSBP2, PTPRG, PXDNL
Column: CAS-115-247.nxml-TABLE_2-Ensembl_gene_IDs; CAS-115-247.nxml-TABLE_2-Gene_symbol

Genes (399): ABLIM1, ABTB2, ADAM23, ADAMTS19, ADCY9, ADGRL2, AGBL1, AHNAK, AKAP19, ALYREF, ANAPC11, ANKRD33B, ANKRD6, ANXA13, ANXA4, AP3D1, APTX, ARAP3, ARID1A, ARIH1, ARL5C, ARRB2, ART4, ASB3, ASXL1, ATG10, ATG5, ATP13A2, ATP6V1A, ATP7A, ATXN10, BBS7, BICRA, BMP1, BNC2, BRINP3, BTG4, BUB3, C12orf60, C21orf58, CADM2, CAPNS1, CARM1, CCBE1, CCDC30, CCDC60, CCN6, CD200R1L, CD36, CD99, CDC37, CDH18, CDH19, CDH2, CDH22, CEBPB, CELF4, CERS6, CFAP43, CHFR, CHML, CHRM3, CHUK, CMSS1, CNTN5, CNTNAP2, COG5, COL11A1, COL25A1, COL27A1, CPT1A, CRACD, CSGALNACT1, CSMD1, CSMD3, CTIF, CTNNA2, DACH2, DCAF1, DDA1, DHX30, DLD, DLG1, DNAI3, DOCK10, DOCK2, DOCK4, DOK6, DOP1B, DPP10, DPP9, DPYS, DRC11, DRC9, EBF3, EDEM3, EEIG2, EGFR, EIF3E, ELL, ELOVL5, ELOVL6, ELP4, EP300, EPHA3, ERBIN, ERICH1, ERICH5, ESR1, ESRRG, FAM135B, FARSB, FBXO21, FBXO42, FGD4, FILIP1L, FLRT2, FRMPD3, FSD1L, GALNTL5, GALNTL6, GIPC1, GLDC, GLIS3, GLYAT, GNAI1, GNB5, GPR143, GPR149, GPR75-ASB3, GRIP1, GRM3, GSTO2, GUCY1A2, HAVCR1, HCN1, HDAC9, HECW2, HMMR, HOMER2, HPGD, HS6ST3, HSPA12A, HTR3B, HTRA3, HYCC1, ICE2, IFT38, IFT81, IL1R2, IMMP2L, INHBC, INSYN2B, IPO5, IQCH, ISM2, ITGA1, IZUMO2, JHY, KATNIP, KCND2, KCNJ16, KCNN2, KCNQ2, KCNQ5, KCNU1, KCTD14, KDM2B, KHDRBS2, KIF13A, KIF3C, KIFAP3, KIRREL3, KLHL14, L2HGDH, LAMB1, LAMP2, LAMP3, LCT, LDB2, LPAR1, LRP1B, LRRC4C, LRRK2, LSAMP, MACROD2, MAGI3, MAJIN, MAP3K7CL, MARCHF1, MCHR1, MDM4, MDN1, MED13, MEI4, MGAT5, MIGA1, MORN1, MPND, MRPL48, MTA1, MTFMT, MTFR1L, MYO6, NAALAD2, NAALADL2, NBEA, NCAN, NCAPD2, NCKAP5, NDUFC2-KCTD14, NELL1, NFATC1, NIPSNAP2, NKD1, NLGN1, NLGN4X, NLRC4, NODAL, NOS1AP, NPSR1, NRG2, NRP1, NRROS, NTM, NTMT2, NUP88, ODAD4, OGFOD3, OPN3, OR10A2, OR10A4, OSBP2, OSBPL5, OSTF1, P2RY10, PACRG, PADI4, PARD3B, PBX1, PCDH9, PCSK5, PDK4, PEDS1-UBE2V1, PELI1, PELP1, PEX7, PGK1, PHACTR1, PICALM, PIGX, PIK3AP1, PISD, PKD1L1, PKHD1, PLA2G15, PLCB1, PLEKHA5, PLEKHO2, PLPP7, PLXNA4, PNPLA7, PODN, POU2AF1, PPHLN1, PPP1R13B, PPP1R16B, PRDM1, PRKAA2, PRKG1, PRRT1B, PTGER3, PTP4A2, PTPN23, PTPRG, PXDNL, QSOX2, QTMAN, RAB11FIP5, RAB3C, RABEP1, RASGEF1B, RASGRP3, RBFOX1, RBPMS, RCAN2, RER1, RFX7, RGS7, RNASET2, RNF185, ROBO1, RORA, RPL39L, RRM1, RSRC1, RTN4, RXRA, SAXO1, SCYL3, SDK1, SECISBP2L, SEL1L2, SELENON, SIPA1L2, SLC13A1, SLC4A4, SLC9A3, SMARCA4, SMIM36, SMR3A, SMR3B, SMYD3, SNCA, SORCS1, SOX5, SPANXN2, SPOCK1, SPOPL, SRBD1, SRGAP3, SSH1, ST18, STIM2, STK39, STON1, STON1-GTF2A1L, STS, STXBP6, SUB1, SULT1E1, SUPT3H, SYNDIG1, SYT14, TACC2, TAFA1, TANK, TBC1D2, TBC1D5, TBCA, TBX5, TCF4, TEF, TERB1, TEX22, TGFBR3, TGIF2, TGIF2-RAB5IF, THSD4, TIAM2, TLL2, TLR5, TM7SF3, TMEM132B, TMEM212, TMEM94, TMTC2, TMX4, TNFRSF18, TNIK, TP73, TPK1, TRAP1, TRDN, TRIB3, TRPM4, TSHZ2, TSPAN12, TTN, TYW3, UBE2L3, UBE2V1, UBR4, UMOD, UNC80, URB1, UTF1, VAV1, VAV3, VWC2L, WASL, WDR45B, WDR7, WNK3, WWP2, XYLT1, YLPM1, YWHAE, ZAN, ZBBX, ZBTB20, ZNF28, ZNF280D, ZNF385B, ZNF385D, ZNF544, ZNF727, ZNF8, ZNF853
Column: CAS-115-247-s006.csv--annot_symbol

Genes (23): ABTB2, ANKRD6, APTX, BMP1, BNC2, CNTN5, DPP10, FGD4, HECW2, KCND2, LRP1B, MACROD2, NELL1, NRG2, OSBP2, PRKG1, PTPRG, PXDNL, QTMAN, SDK1, STK39, TACC2, TIAM2
Column: CAS-115-247-s005.docx-0-Ensemble_gene_ID

Genes (24): ABTB2, ANKRD6, APTX, BMP1, BNC2, CNTN5, DOP1B, DPP10, FGD4, HECW2, KCND2, LRP1B, MACROD2, NELL1, NRG2, OSBP2, PRKG1, PTPRG, PXDNL, QTMAN, SDK1, STK39, TACC2, TIAM2
Column: CAS-115-247-s005.docx-0-Gene_symbol

Paper: PMC10823286
